Source: Rummagene, which extracts columns of genes from supplementary tables. Genes are given as human symbols even where the study used another organism, and not in the table's order.

Genes (10): CNOT1, CNOT2, CNOT3, CNOT7, CNOT8, DDX4, PCNA, SOX9, STRA8, ZBTB16
Column: nihpp-2023.10.13.562256v1.nxml--Target
Caption: CNOT3CNOT1CNOT2CNOT7CNOT8β-ActinZBTB16DDX4PCNAc-CASP3SOX9STRA8TRA98c-KITanti-Rabbit IgG, Alexa Fluor™-488anti-Goat IgG, Alexa Fluor™-594anti-rat IgG, Alexa Fluor™-594ECL anti-Rabbit IgG, HRP

Paper: PMC10592795
